Paper: PMC10104878 (part 42 of 99)
Source: Rummagene, which extracts columns of genes from supplementary tables. Genes are given as human symbols even where the study used another organism, and not in the table's order.

Column: 41419_2023_5788_MOESM3_ESM.txt--Unnamed_185
Caption: on five independent GBM expression datasets for all the human TFs [33] (Supplementary Table **S2**)  Supplementary Table S2
Genes (674): STC1 SEMA7A RAD51AP1 FLII DHFR2 TMPO MTFMT GRPEL1 YY1 ADGRG1 MSN CDHR5 SMARCC1 CEACAM19 APOC2 CLNS1A OPRPN CYP2E1 CYP2A6 TCF12 EEF1D ATAT1 SHCBP1 PRRG1 C2CD2 NEDD4L GABRQ FLVCR2 RHOC RNF34 IQSEC1 NDOR1 SERP2 NR2E3 GTF2I POMT2 EFEMP1 CISD1 ZNF793 FAM171A1 RPS3 CNOT2 ZNF148 ZNF419 ZNF318 TLL2 SERPINA4 BAZ1A AACS PLAU INTS2 COL1A2 TUB ATP13A2 DBI FAM151A ZNF488 LRP4 ACSM1 TBX5 SPTA1 DCAF7 GP9 PLEKHA1 IFRD1 NR1I2 ANK1 WNK1 ZNF174 KRT16 CXXC4 ZBTB35 SCFD1 CCM2L PABPC1L TMEM192 LYZL4 ZNF184 RPL5 AQP2 CTU2 SLC25A42 GABRR1 PPA1 CDK5RAP2 BCKDHB RPS6KB1 TRIM33 IL13RA1 PBXIP1 SMC5 NUDC THBD PKM SNX3 GRHL1 FGD1 CCL13 EXOSC8 HMX1 NKTR SLC38A4 SUFU CEACAM4 HTR7 ITPRID2 LTBP4 TSPOAP1 CENPQ TTC28 AARS2 CFAP43 HLA-DRB1 SLC19A2 TRAPPC12 RPS15A SS18L1 PRPH2 KATNBL1 RAPGEF2 COPS5 ARPC1B IVD ZNF384 ZWINT TFEC P2RX6 KRT36 TINCR PTPN3 OSBP2 BMPR2 MSRB2 LILRB2 TBL1XR1 KHDRBS1 GSK3A DIS3L2 PGBD1 PTPRM RAB8B MSC RIN3 SNTB2 TAB1 ICAM3 AEBP1 TM2D2 TMED2 XRN1 SPX CD7 QNG1 PFKFB1 SLC13A2 PIP4K2B CCDC18 GPX7 FOXE3 WFDC5 HNRNPA2B1 CEBPB ZNF493 THRB DISP3 ADGRD2 TP53INP2 ZCCHC14 GP1BA ZCCHC4 GNRH2 CD79B PCYT1A SLC6A13 ZNF444 ZAN METAP1 CEP89 CRNKL1 CIC BRD4 FXYD2 IL16 ARNT2 CRYBA1 ZNF362 H4C2 BPIFA1 ANAPC2 MAZ POF1B ABCA4 PARP1 ARL1 CCDC82 HS6ST1 SYCP1 SEC31B HNF4A P2RY13 SLAMF1 SPAG9 DNAJB9 ARIH2 TNFRSF13B NF2 SLC13A4 MAN1B1 GJA3 RPL26L1 IFNA6 SLC22A9 CHRNE GTF2B ST13 CNTRL HAND1 NAE1 CRK RABGAP1 CCND2 NSUN3 PHYHIPL VN1R1 C9orf78 TM6SF1 COA5 LMAN1L SETD5 NTRK1 KRT7 MOSPD1 MT3 PM20D2 LRRC4B SSR1 PRSS22 FERMT3 ZNF510 FBXL5 TUBGCP3 DHRS3 SMIM8 ANKRD2 SYT15 PRKCSH NGDN NUTM1 ZNF514 PRKD1 ENG BCL7A ABCF1 RAB20 EIF2B1 MPPED1 ABHD17B MUTYH GFRA2 FBXO10 CLBA1 AAAS CTIF RRM2 SHPRH CYP2S1 SAC3D1 KLHL20 LRRTM2 ANO9 RNF115 FCER2 PRUNE1 OR51B2 YBX2 PRKAG3 FPR1 G6PD CTSO SPDEF LARGE2 HR DNAJC2 CARD6 FMR1 ST18 CETN3 CUTC TM4SF1 DOLPP1 KCNQ4 HDIP1 VGLL1 CRYGB GPC2 DCLRE1A XAB2 ZNF22 FRY TPSD1 ODF2 ADGRG4 OPLAH MAP3K8 CLASP2 CXCR6 HOXB7 TOP3A CDC42SE1 DYDC1 ANXA2 CREBZF SSBP4 USB1 PLAUR SFTA2 TMBIM4 TMPRSS2 SALL2 GP2 GRAP2 OR12D2 MRPS22 ZNF77 ELOA C9orf85 ZNF260 HMMR GNA11 METTL1 NFIB UBN1 ART5 SSTR5 RTN4R PHKG1 KLK13 PLEKHB2 NFKBIB ZC2HC1B EPO ADPRHL1 TRIM4 FBXL18 GID4 GAPT USP39 VPS72 SLK SLC1A3 EIF3L NHSL2 HES2 SH3RF1 GPR176 NXT2 NBN UXS1 NEU3 TMEM248 DVL3 LRP6 CLEC4A ADAMTSL3 QKI POU2AF2 CRMP1 TGFB1 TEAD3 DHX35 POLDIP3 CHST5 ZNF605 PLXNB1 XK IL17RC CDC42 LHX3 TEK RIC3 ANKRD37 NRP1 NRL VCPIP1 DCTN1 CLEC4M HLA-DMB SCLT1 SETMAR BRIP1 SEC23B GLRB GPR162 ONECUT2 PTGER3 CTNNB1 INSL4 UGT2B4 KLRD1 BCL10 DHX30 TUT1 FCGR2B ALDH3B2 YDJC ZDHHC22 MTA1 RAD54B ZNF677 BRD9 SUSD6 HSPA13 ADAM12 KBTBD6 SERPINA6 SNX13 LMO3 ZNF649 PAG1 CCDC91 CCR3 PRKDC SLC34A3 ETF1 KMT2A EVX1 ZKSCAN1 FAM221A BCL2L12 NHSL1 ANO4 EEF1AKMT2 PLXNB3 TTC22 ORC1 ADAMTS15 KLRC4 TH MEF2D PHF6 FHIP1B SPAST ZXDC MBD1 USP6 ENKUR XKR8 CCDC92 PSD CXCR5 STX10 PNPLA8 IL17B STK38 NDUFV1 EMG1 PDX1 UBXN7 KCNC2 MYEF2 VWA7 ZNF197 MYDGF JCHAIN PTGS2 ECSIT POFUT2 TGFBI GLYCTK RPAP2 POLR3E ABCC3 ACTR6 TONSL SPMIP5 ZNF721 NME8 R3HDM2 UBXN8 ARSJ TCOF1 XRCC6 PLG TEX13A CD300A RNASET2 TNFRSF17 KCNH4 KIAA0753 LTV1 KNCN SLC12A3 AMZ1 TTC5 TIMP1 WTAP GPR158 OTUB2 FKTN IRF1 TP63 FOXO3 FABP1 LTC4S LUC7L3 KDM1A NFATC4 ANKRD34A KDM5B PLEKHB1 CTBP2 GLYAT HBZ TMEM126A ZKSCAN7 CIBAR1 ZYX ZNF675 PODXL2 FMNL2 RARA ENDOG KBTBD7 EID2 ALDH9A1 MTMR9 ASXL2 KRT14 TRIM31 DRD3 CRYBB1 TRIM3 C1QB ZMIZ1 SLC12A4 DUX1 FUT6 IRF5 KCNA3 HNRNPA1 RALGDS ESYT3 SLC22A7 ADNP CSTF1 LTK GSE1 CTRL S100A11 DSTN TGDS ITPR3 CCS CACNG6 ZNF23 RIF1 GPR135 SERPINE1 NFS1 PWP1 PEX5 RPGRIP1L GDF9 OGDHL CCKAR ALKBH5 FGF18 SIRT1 MTERF2 CXXC5 KCNH8 SF3B1 STK4 NFRKB ALPK1 ZNF580 EMILIN2 CCDC87 INTS10 LKAAEAR1 HABP2 DNAH3 OR7A17 ATXN3L PGAP1 GAS2L3 CD63 NR2C1 STOX1 GPR37L1 KAT2A TATDN3 SLC26A2 KLHDC1 FAN1 CDK16 RNF19B MAPRE3 XYLB ADAM30 HES5 STK11 NFX1 VDR SERPINB1 GLS2 SART3 TPK1 UBE2O PPAT OIT3 WDR76 MED24 LENEP MC2R ME2 TAF2 EIF4EBP2 MOSPD3 LYPLA1 NSD2 GFAP CBX6 MTNAP1 IRF2BP2 IL1RN CREB1 VRTN ARID1A MAML3 PIGM JAK3 CD52 MAST3 POLR1F CYP2C9 MMP17 TAF4 ZNF80 YEATS2 EXOSC4 PRKCG GLT1D1 FOXO4 XKR4 UPF1 PHLPP2 CSF3R VGLL4 DRD5 IRGC APBB1IP IL12B NEK1 CSH2 VASH2 SARM1 FPR3 ADGRE3 MEGF8 B3GALT1 ARHGEF26 ZNF709 PEX10 SERPINA2 TCFL5 HCK MCC MST1R BARHL1 CPSF3 NOP56 HOXC11 SLC17A4

Column: 41419_2023_5788_MOESM3_ESM.txt--Unnamed_186
Caption: on five independent GBM expression datasets for all the human TFs [33] (Supplementary Table **S2**)  Supplementary Table S2
Genes (680): ZFP3 SPMAP2 CSNK1E SNX30 NTAN1 B9D2 CCDC50 ZNF432 USP10 PROK1 PRRX1 SLITRK2 SCARF2 ARMC1 DDX4 ODF1 GNAT1 UBR3 ZFP37 KCNC3 CDK11A IL34 ACE ZNF124 TCAP HAS1 MEX3A SFTPA2 TEK SLC25A42 CADM2 NTRK1 PKD1 EEF1AKMT1 RAX2 XPNPEP3 MTMR8 HAUS5 RHEB SLC39A6 ZNF34 TRUB2 GLI3 FKBP4 NTN3 LAMA4 LRRK2 ZC3H7A ZNF580 WNT10B SERPINB2 SLF2 PTPRR TBC1D1 GAB1 PQBP1 GRIN3B BLZF1 BRF1 KCNH4 OVOL2 BRD4 POC5 OPRD1 HRC ZNF711 EXOC6B AMPD3 CRIM1 GDPD5 APPL1 OCRL H4C4 NEU3 PML FASN LY6G5C TAF2 OR11A1 PPP1R14D HNRNPH3 BHLHE22 MLYCD MESP2 ICAM3 WSCD1 RNF123 ALDH6A1 MYO1E ARNT UPK3A NOS3 KLK14 KPTN GPR65 TRIM23 CYP4F12 RRS1 SPC24 ZDHHC7 MORN1 DNASE1 L3MBTL1 ATP1A3 AADAC SRPK2 GAMT TNC CRHR1 FOXH1 ELAC2 ETV6 GPX8 C6orf136 MAPK8IP2 TNNI2 BBS10 AVL9 BCL2L14 MMP12 LEAP2 MX1 OSBPL2 FGF6 FTCD MGAT4B ITPRID1 FICD CC2D1B KHDC3L SLC25A1 TTK KCNN3 CD5 TAPBP GPR158 MYNN C3 PRELID3B APOA4 WDTC1 ZNF215 SYMPK GALE NCK1 EDRF1 CRYGA UPF1 SWAP70 GPNMB PSAT1 GABPA SPINK5 PPIL2 PHOX2A ZNF529 AP1M2 PTH2R ITM2C SPIN1 MTHFS LRP10 EMSY RBFOX2 IMPA2 TFAP4 DGKG CA11 RASGEF1A RLIM PARP1 DKKL1 MMP14 ZNF397 CABIN1 SDF4 C18orf54 PXDC1 FAM177A1 LSAMP GPR132 UBR5 BORCS6 PREB CERCAM NIBAN3 TCF25 CLDN3 ABCD1 CRY2 FAM110D XCR1 INTS2 MAP2K2 KLK11 GPSM3 TSGA13 PGLYRP4 CCT3 RNF150 SERPINB10 TRMT5 CLEC4C ARHGEF17 NFATC2IP SREBF2 MAF1 MN1 MUC3B MED19 C3orf18 CCN6 CYP26B1 SERTAD2 STEAP3 KRABD3 AURKC KIF5A CHSY3 STAT5A ZNF696 ZNF638 CXXC1 TMEM71 MFAP1 CYB561A3 ZNF10 MEP1B LDHB CIMAP1A PRKCZ THUMPD2 AMN GPBP1L1 DDX20 IRF6 SHOX EPHX2 OTULINL FCN1 TM9SF4 FCHSD2 B3GNT3 KCNV1 SIL1 ARFGAP1 IDUA TSC22D4 PTK7 HES6 CSF3 JDP2 RIF1 EIF4G1 TECTA XIAP PPIL3 AMH KRT18 E4F1 NECTIN1 NFATC4 MED25 SGK3 EPS8L1 ZFYVE1 B3GALT5 FCER1G MYH13 CNTNAP2 PDGFC ZNF805 FAM3A RRN3 ZMAT1 KCNE1 CUBN SLC2A1 KLHL5 HNMT DNAJB11 TIMP2 CARF STIP1 CARHSP1 CDH1 ZFP82 ANO9 IPO11 GPR12 ZFAND2A GNAT3 SIRT7 ZSCAN32 ABL1 IL19 FOXC2 PLCG1 MLN ZNF160 LONRF1 HEXD RHOJ POGZ PPP2R3B NKIRAS2 RFXAP GPR26 MAPKBP1 SSTR2 IL1R1 LHX9 KLHL14 ZBTB1 ANKFY1 CILK1 BICD1 EFHC1 TAF1 SMC4 USP6NL ACOXL TREX2 SERPINA1 OXT COL18A1 LAD1 KANSL1L ZNF394 KRT2 RBM25 NXPE1 TGS1 VARS1 F3 PEX13 GHRL ETV2 MCC RAB6A CACYBP PLD2 IGFBP2 MCM3AP WDSUB1 PPP1R1C TDRD3 FBXL16 MMP7 LRRC43 SLC10A3 SPATA12 MAP3K14 BCL6B PGGHG PLCB4 HHLA1 ESRRA CNTN6 PDIA6 FOXN1 HSD17B3 CLK4 HOXB7 ARHGEF11 MSL2 HYCC2 CD96 INSL3 HNF1A ZSCAN18 COIL GUCY2C RPL27 MUC5AC WAC CARD16 BTAF1 MUC2 NUDT7 SLC9A6 SHMT2 VAMP8 GP9 SUZ12 CLDN15 TEX264 UPF2 RAB33A NAE1 CSMD3 DLX6 GP2 CTTNBP2 SIN3B AQP3 KCTD11 ARHGEF5 NFIC B3GNT9 BPTF CAPN7 SERPINC1 UPF3A NOL9 PHC3 PHTF1 TP53I11 ANKRD1 TGFB2 FBXO46 ADAMTS6 NFKB2 TNP1 SIPA1L2 GRB14 KIF21B PIK3C2G ZCRB1 DLX2 NT5C2 STXBP1 MUC16 UBQLNL SRGAP2C FBXL13 HAGH GBX2 BCL2L1 PNO1 RGS7BP ZNF267 ERBIN DNAJC16 IVL TMEM14A PUM2 GABRG2 PLAUR AVPR1A GPR152 PTAFR PPIL4 CAST NUP188 TCEA2 CEP63 TNP2 NETO2 NOTCH3 ZRANB1 WDR47 ALDH9A1 ENG MAN1B1 AUNIP DIS3L2 RNF135 SNRK ARHGEF1 WNT3 UPK1A UBR7 ZNF787 MMUT AAAS CDKAL1 RPLP0 RYBP ZNF100 P2RY6 NPFFR1 LRP6 TMEM207 CRACDL OR2J2 KATNA1 NAA15 GPT EIF6 NEUROD2 MASP1 ZNF320 HAPLN3 PIK3R2 CHD4 EIF4E LRWD1 TRPV2 CPT2 CEACAM8 CCDC9 TSC22D3 STXBP4 CDH9 GPR31 DNAH11 LIN9 DUSP23 ANKRD46 HAPLN1 IL6 DSC1 EDEM3 CDK16 GDF15 WFIKKN1 WAPL SART3 MDM2 NR1I2 MBD3 ATP5F1A DLG5 ZNF84 NPR1 NPAT HMGXB4 BBS1 ZNF687 SLC25A36 TPR TNS4 GMNN NIFK CLPTM1 CASP8AP2 RAP2A NFAT5 USP2 BACH2 SLC6A2 MARCKS RPS6KA5 SRSF9 HAUS3 TCL1A SOS2 SPIRE2 TNK2 CDK5R1 F13A1 FAM76B ZNF200 PLOD1 ZNF280D SERPINA4 RIPK4 KRT83 GRM6 ZNF2 AHR PTGS1 ZNF281 BMP10 TSKS PLCG2 CYP2C9 SLC25A28 TMPRSS2 PAX5 ZNF629 SLC25A29 ARK2C TEX13A ZNF140 NCOA4 KLRG1 DHX34 TRUB1 CD36 NAAA VAC14 CCR4 PASK NGLY1 GAK E2F2 ZEB1 TRPM6 CEACAM7 ADAMTS12 URI1 MIMS1 TBX21 PALLD SYTL4 GCC1 ABRAXAS2 ZNF461 SETD6 UBE2D3 GAA EFNB1 UQCRB MLLT1 C17orf100 KRT32 SHFL CDH7 G6PC1 PCDHGA3 MAPK8 SSR2 ARHGEF16 CDX4 SGCE TNFRSF13B CLDND1 STMN1 CHRND BPIFB1 WNT6 CTBP2 NPAS1 CCT7 CHID1 PTPN5 SLC17A3 ASF1A ONECUT3 CSF1 PARD6B GUCA2B TSSK6 PDCD11 NCAM1 GFRA2 GLCCI1 TMEM143 SOCS3 NFU1 GLT1D1 CDON RBM41 ACTL7A POFUT2 SSTR3 UBE2G2 HSP90AA1 ZNF572 SOX11 IRX5 GBP2 PNPLA7 NKX2-2 IFRD1 PRRC2C EDAR SIAH1 IL1A CD3D NFRKB APBB1IP CEP44 ARHGDIA KRT86 TAF6 DHPS POU3F3 TRAPPC6B CTCF MSC SMAD3 TRAPPC9 LRRC25 LHX3 LCN1 PELI2 HNF4G PLEKHJ1 CDSN RNASE3 PTGIR NR5A2 JTB TENT4A CASP4 NADSYN1 TRRAP

Column: 41419_2023_5788_MOESM3_ESM.txt--Unnamed_187
Caption: on five independent GBM expression datasets for all the human TFs [33] (Supplementary Table **S2**)  Supplementary Table S2
Genes (681): CCNT2 PDPK1 BRI3 B3GNT4 GRIA4 IDO1 ZNF75A RSPH14 MUC5AC TCF12 RNF216 GPR32 LY75 BSG DMBT1 NRXN2 PLTP TLR7 SLC44A2 MTREX RYBP PDHA1 KRT7 YTHDF3 KRAS SLC17A7 MRPS10 RARG GPRC5D NFATC2IP CHI3L1 CD44 TBL1XR1 WNT8B ESRP2 MORC3 ZNF599 TMPRSS4 FIP1L1 TNPO3 UBA52 CDC45 SLC9D1 RBM45 ASXL2 SPAST CXCL8 NDUFA3 MOS ESD ASB3 RAP2B TLN2 ATRNL1 ARHGDIB FNBP4 TMEM119 NOTUM TRMT11 EXOSC8 CDKL1 TSTD2 WNT4 TRIM38 EEF1D TP73 IL2RA F8 EFEMP1 FAM181B ARVCF MRE11 PTMS EP300 RPS3A FBL TNKS MEGF8 ZNF618 CDKL2 ZBED3 NFXL1 TRIM17 SLC39A6 CDC42BPA WT1 SLC30A2 CSNK1G2 MKRN3 C14orf180 CRADD ING4 YTHDC1 HDAC5 MAP7D2 CABP4 SLC12A7 TRNAU1AP SUFU CALD1 PCYT1B LZTR1 KLK13 ATRX NASP GP9 DPY19L1 KRT34 LYLDT1 PKD1 SLC6A3 GINS1 JADE3 TAF1 CDK3 CNMD ITPRIP PPP1R12B FAM76B PEX13 MKNK2 CNOT8 TNFSF14 TMEM140 TPCN1 FAM89B ZNF416 PHOX2A CDH8 TAF6L KLK8 DNAI4 JAK3 ARHGAP5 DDAH2 NAGLU SCGB3A1 NFYC ANGPTL2 MPV17L CEACAM1 HLCS RNF208 SLC7A4 FLYWCH1 CFAP410 IL12RB1 PTGIR PKP2 SNX17 NR3C1 MYO19 ZNF300 U2AF2 AASDH ANPEP MAB21L4 CDK7 KCNH4 GPAA1 PER1 TTLL10 TNPO2 ALKBH2 ZC3H11A CACTIN OBP2A PNN PHACTR1 ZNF114 LECT2 SCN10A TNPO1 C3AR1 PTPRS CASP10 ANKRD16 GANAB OR1E1 VPS37C ELMO1 ABO INSRR THRAP3 AFF1 FERMT1 STX7 COL27A1 MAZ VPS13B MTNR1B LEPR DUSP12 NOAZFP DSG1 ANK3 TAS2R10 VIRMA ZNF512B MESP2 WASHC4 OR3A3 OR1I1 KMT5B DKC1 DERL2 QSER1 TAFA1 L3MBTL1 ODF4 GLP1R BTG4 SNX30 AADAT ING3 RIPPLY2 ZNF497 FOXI1 STMP1 RAX MSANTD4 ZNF500 VTN FTCD APOOL SRSF3 ACTR5 CELF5 TRIM11 ZNF474 KCNJ5 ZBED8L ZCCHC10 MVP CDC5L GUCA2A TNFRSF9 RPL14 GRK2 MTF1 HACL1 BTG1 TRMT2A UPF3B NOTCH3 MYL10 GC RPS3 GPR176 LRIG1 AMPD3 WNT11 CHRM4 TCF4 MRPL41 CYP27B1 MYOF INHBA MAN2A1 ZNF623 ZNF24 APOA1 PPP1R10 MSR1 TDRD3 TLR1 NOX5 TG LGALS14 PPIG SFT2D2 ZBTB18 KLK2 EIF4E BIRC5 CARMIL2 ELFN2 MYDGF GPR135 PDGFRA RARS2 GPR143 TAF3 UBA2 RPL23 ZNF84 SFRP4 NEDD1 LARGE1 ZNF227 NLGN1 EIF4EBP2 OXA1L TMPO GLS LYSET CHRNA4 PRG3 PGGT1B PCDHGA9 GPR3 KDM2A PRRT1 DCLK3 FAAP20 WDHD1 VMA21 TRIM47 CPNE7 YPEL4 QRICH2 ERMN MYD88 CNOT6 LCLAT1 CEP68 H3C3 TEKT5 CCDC59 CTSG TSSK3 NCAM1 UNC79 PI15 GDE1 FAM131B CCDC78 ZFP36L2 ADH1B CDK18 KLHL6 CEACAM21 STC1 NOS1 RRBP1 ST3GAL2 SEC61B SOX3 ADA STXBP5L FCGRT SLC10A1 DNAJC9 API5 XPNPEP2 FCGR2B F10 IL6 ITGB7 CAPN3 IL10RA RAB35 RLN3 GNAL KCNE1 TONSL SERPINE1 LIG1 LZTS2 LRP1B RPUSD4 WIZ NAT14 NPAT MTBP CRYZ PAFAH2 SERPINB2 KCNK5 PSEN1 SMIM12 PSG9 EI24 ENPP7 CSPG4 UMOD SH3BP4 P2RX5 KHDRBS2 TMEM18 DGKQ CD209 BICD1 ZNF439 CYP2A7 COL26A1 MRPS5 ZNF343 FGD1 UBE2V2 ZNF410 L2HGDH GPC4 MED13 SLC35A3 CPLANE2 PIGG CCL1 CTBS CIB3 LLPH DRD2 EPC2 SORT1 EFR3A UBE2E3 SARM1 SYMPK MTMR1 SLC39A4 DDOST ADM2 SOCS2 DDX20 CCT2 LIME1 TLX3 RPL30 PITPNB PPP1R15B SLC26A1 IGFBP5 NOP2 PLA2G4C FBXO38 FGF6 NECTIN1 DRG2 HPS1 POLB MCRS1 ARHGAP45 RDH11 SPN INPP4A LRRC34 ACIN1 MBD3 TRPV1 H6PD CREBBP ZNF232 PMP2 MARCKSL1 SRRT VEGFD HES7 TRIM14 C8orf33 NUPR1 VWDE PLP2 ECSIT CALHM6 OR10A5 TMEM200B PSME3 NTRK1 DNAJB12 PPP4R3B THAP9 ZAP70 MOCS2 DLX6 STK38 NPPC CCT8 TNFSF8 TEX11 PCOLCE MED25 IRF5 MAML3 SLC22A11 PSD STYX KATNAL2 RTKN ORC3 TMEM214 XPO5 ALDH5A1 TOX4 DKK3 STXBP3 NR1I2 DPEP1 SNRPC AQP9 USP20 GZMM TIMD4 SPICE1 MICU2 LRRC43 AJUBA ZNF3 TPST1 MLLT11 BICDL2 HNRNPA2B1 ZFP64 KCTD15 AVPR1B C19orf12 MINK1 WDR33 PRKN ADPRS PPARA GALR2 TMEM267 SLC31A1 MRPL17 PPP1R12A PCDH19 SIRT4 RSRC1 HM13 ZFP2 PLEKHG1 ARID1A PYCR1 PYY ICE2 PTCD3 SPOCD1 TMC7 MTHFD2L GPR31 ZNF512 C1orf159 P2RX1 PIPOX TAF1C SLITRK5 DARS1 ZNF212 NEUROG3 VAMP1 POLR2B MAP2 SLC25A16 GORASP1 TMEM151B MISP MACROH2A2 TLN1 PTPRT FLVCR2 GRIN2D SOCS7 PSMD13 INTS11 KCNT2 GALNT14 TGFB1 ESRRB RHOD CD79A SNAPC3 MED8 ACSM5 TUFT1 TMEM37 CEACAM3 CRHR2 NCBP2 RAB40C SPP2 GPR137C MAP3K20 SERPINB13 HOXC13 SETD2 PTBP1 WIPI1 PHTF2 AKAP8L CALCOCO2 OR5I1 OR10H3 MUC6 SGCG ELF3 GUCY2D ATP5F1D WNT10B DENND2D GRIN1 WSB2 USP48 KDM4C THAP10 POGLUT1 PXN KPNA6 TFAP4 H4C7 ZNF451 MRPS34 NLE1 SRSF11 MYH14 ZNF266 KLHDC1 MTAP SHQ1 DPH3 NELFA CYBB NUP133 TRAK1 NRL UBE2W PBXIP1 TNNI1 PRIM1 COX19 PDE4B TINF2 NF1 HIF3A MOG GPR21 TACSTD2 OSBPL8 PLEC CRYGB APP NADK FAM171A2 SRC NPDC1 APOC3 MRFAP1L1 IL18 RPP25 HMGCL P3H1 LRRC32 CCDC172 PHACTR4 PATZ1 PURA PRSS23 DLG5 GPBP1L1 NR1H4 DNAJC17 H1-7 MAPK8IP3 ABCG5 CLDN6 SH3GLB2 LEAP2 SPRR4 RFPL2 HMGB1 DIP2C MPPED2 SPACA4 TCEA1 GID4 MYBPC3 FBXW5 PIGR ELMO3 SULT1C2 MEX3C LAMA3 BBS1 CSNK1E FGFBP2 METRN PCM1 BET1 DFFB IGFBP2 KIF21B CDK8

Column: 41419_2023_5788_MOESM3_ESM.txt--Unnamed_188
Caption: on five independent GBM expression datasets for all the human TFs [33] (Supplementary Table **S2**)  Supplementary Table S2
Genes (674): NIPAL3 TRAM2 PHLDA3 GRM4 NDUFB7 ASCL1 IL2RB IL34 CDK5RAP3 EXOC6 CGN LMAN1 LYG2 ZNF782 MRPL30 FHL1 SUGP2 POLQ MBOAT1 ESYT1 UBR5 UPK1A ALG10 VPS72 APOLD1 FRMD8 B3GALT5 ZFR2 FGFRL1 MAF FGFR3 PTPN6 ARID3B RAPGEF6 CEP350 RAC2 SAMD10 ZNF496 PHKA1 PTP4A1 NDUFS1 NTN3 ARMC10 TEC SIM2 MGST1 USP14 IVD IL16 CCNT2 MYL1 FATE1 OSGIN2 TLR2 ZNF114 ZNF667 TOE1 RBM33 OLFM1 SLC17A7 LAT THAP9 ZNF573 MYBPH CD1B RNF25 WDR35 NPPB GLRX FGF18 OR51B5 SLC47A1 RFPL3 KRT36 SNW1 ILK CEP63 VCL THY1 REST AP3B1 DIS3 PDZK1IP1 WWC2 PRR14 CUL5 HINFP LSM2 DAB1 ELF1 MED24 RALGPS1 DNM3 ALDH18A1 AK2 VEGFA LMTK2 ALPI LYNX1 MTMR1 ARHGAP30 MED14 TBX1 KCNQ4 LRCH4 GPX8 CCT2 PPME1 RNASEH1 THRAP3 CCDC42 BTF3 SDR9C7 HS3ST5 BCL2L14 JAG1 SACK1E HLA-DRB4 ASIC4 WDR4 H3C8 PRPF6 ZNF721 LAIR1 NR0B2 ALX1 YIPF1 CSRP3 MSH3 TFCP2 H2AX CSF2 FLT3 KDM2A ALPK2 DNAH3 RAB3GAP1 ING3 CDHR5 OR7E24 PRR11 TH PPP1R10 NPBWR2 STIM2 CBLN3 ITFG2 CNOT3 BSND TRRAP LDHA REEP2 PALD1 BEST3 VXN ARMH1 ALCAM NLK NECTIN2 ECI1 RABGAP1 CEP170 MAPKBP1 DFFA MLKL SRRM2 CFAP74 WDR87 ZFP62 RTN1 CRYGC ANGEL2 WNT2 PI3 ZRANB1 SBSN TPSG1 OSGIN1 TNFSF11 CHRNA4 MAP3K20 ZER1 SRC ACADM CFLAR NFATC2 GFAP GJD2 FHL3 PRDX3 MAPK1 LRRC8D TMEM129 PPIP5K2 TAF6L ADCK5 GKN2 FNDC3B SYNPO DCST1 PSMC2 YPEL1 MUS81 MYH13 KCNN4 FAM3B ATP6V1B1 LSM14A CCDC177 MFHAS1 GAL FSCN3 PTPRU TSHB CADM3 BACE2 FMR1 ZNF260 ZC2HC1A TESK2 ADPRH IGFBP5 SOCS4 PON1 GABPA TNFRSF13B FPR1 PISD VIPR2 LEPROTL1 TICAM1 CD19 MTM1 PRKAA2 THAP2 PITX3 CYP27B1 IPO9 AADAC RTF1 BAZ1A ASB3 FAT2 TMPO TXLNA SPECC1 PKD1 BRD10 AQP11 OMP BPHL DMRT1 ZNF783 PPP2R5A HGFAC BARHL1 SSTR3 ADGRG3 PLOD3 MMP16 SPDEF BDP1 CLU TMEM132B GET4 AASS UBE2W SPIB OLFML2A ORMDL2 GUCY2C SPATS2 ERLIN1 NUP153 CRACR2B IGFBP2 CXCL8 SNRPA B3GALT1 ZNF205 AK9 PPFIA1 FUS E2F7 RTN4 ZNF786 FAS AHCY PITPNM3 LMBR1L PRPF38A ADAMTS9 ATMIN PACSIN2 ZNF7 OSGEPL1 WNT7A NOS1 CCT8L2 USP27X PGF MAGEB3 PRICKLE3 HNF4A C21orf58 CEACAM7 ZNF112 SLC22A17 CHRNA2 CUBN RPRD1A KDM4A WRN KIAA0408 NLRP4 SMC6 SPINT2 LETM2 ZNF25 SLC10A1 CAMKMT FBXL16 CASP6 KLHL21 HNRNPA1 SNRNP70 MLANA ACTL7B RPL4 IFT56 NRG2 SLC35D3 PHLPP2 MAGEA12 VPS52 NTSR1 MAX USP21 GOT2 POLG2 GALNT7 ARHGEF10L SBK1 TMEM177 RBMXL2 USP24 ZNF569 GJA4 MAMLD1 OBP2A HFM1 FERMT1 CEP19 LPA GLUD2 P2RX7 SKAP1 ERN1 ZNF12 OR3A3 NR1I3 PLEC DNAH2 MYCN TNFRSF12A CLEC4G ZNF570 ATP10A SLFN12 DHX58 CCDC15 TOM1L2 ZNF587 KLHL35 KCNH4 EIF3G PNN FIGNL1 PGLYRP4 HCFC1R1 TMSB10 GPR50 CEP78 MOB1B PGS1 SMAD9 SASH3 DDX10 CSN3 CYBA MLST8 S100A4 SNN AVPR2 ALDH1A1 DOCK6 PDE1A SS18L1 DENND4B KANK3 MATN1 ZSCAN2 UTP23 LZTS1 AFM RAB5C AURKAIP1 E4F1 ERF RAB11B TRIM26 WDR25 NOL11 NCOR2 CLDN3 CLDN4 COMT SH3GLB1 H1-7 INSL3 ALDH6A1 IQSEC3 SNRPE ARMH4 MANSC1 CCDC40 MNX1 NUF2 ZNF438 ABHD18 MUC3B TCF7L1 GIMAP8 CHID1 GRAP2 ZFR UGDH TSN TRMT1L RTL10 APOL5 TAS2R38 TMPRSS6 GFPT2 STX2 WEE1 PLSCR1 LRRC57 MTUS1 NHERF4 ZNF577 FMNL1 P2RX2 IRF4 THNSL1 ZNF79 OSBPL9 TMED2 PARP10 ADAM7 SF3A2 RPL7A YJU2B TFF2 NR2E3 POC1B RGS19 NUSAP1 TTI2 TSGA10IP PLXNB3 TYROBP NIPBL SAP30 GPR42 AKIRIN2 MSR1 TOP1 TUBB6 NCOA3 DNAH11 ZNF41 SATB1 CYP51A1 DCLRE1C TFEC UCN3 UBTF GRIP1 RHOQ GET3 TDRD3 SHLD2 VPS45 EIF3M LRP6 IL13RA1 ZBP1 HIRIP3 TGFBRAP1 FGB KLK2 TOMM40 JCAD KNL1 DPF3 PIPOX COG2 KNTC1 ALDOC WNT6 ADAM10 FBXW4 KHDC4 CHD1 ICAM5 BCKDHA PRL POU3F4 SPATA32 UMOD VAC14 PTPRS CCDC90B AASDHPPT NCF4 PAPPA NAT8 ASPG METAP2 PATZ1 DLK2 CD63 CPN2 TMED7 FMO2 SMR3B PHKA2 SLC50A1 LZTS2 ZZEF1 ADAT2 MTURN LIMS1 EDRF1 GJC2 NUP43 SPATA6 AQP6 IL15 MATR3 GALC IFNA21 PRIM2 PEX19 SERPINH1 MYO10 VAV1 GRIA4 BCAP31 TSC22D1 MYNN NAP1L2 NT5C SLC22A2 NDOR1 KRT38 MICU3 GRM1 SLC31A1 YPEL3 RABL6 DYM COPB1 SLC22A11 SRP72 DIO3 CRAMP1 HMBOX1 CLASP2 MBNL1 STS LRRTM2 MAPK15 LAMTOR2 AKAP9 CLCN1 PNO1 C2CD4C GRIN2A ITGA5 SPG11 EIF4H FOXN3 NHLH1 VCF2 MAML1 ALAS2 EIF2AK1 NIN CSNK1E ROBO4 RNF128 RPL36A PLTP DTYMK CNST FGF2 TMEM266 YBX3 RARS2 LRR1 ARHGAP31 C1orf116 MLLT10 ACTR6 GLI4 NDST1 SREK1IP1 FAM120A NECTIN1 SRRD P2RX6 SPATA2 TRIM33 BRIX1 APC2 C10orf53 TG HAO1 TSPO2 LYPLA1 PRKCH GZMH ZBTB20 RPF1 NUTM1 PLCB1 PRELID3B RREB1 PRKCSH MEF2A ZAN GCM1 SUPV3L1 GPR21 ZNF506 VPS33B GPC4 CUL3 RAX ZNF747 NPM1 PABIR3 MUSK ZNF785 VLDLR NRSN2 NR1I2 FNBP1L S100PBP RAD21 PAGE4 PHYHIPL SLC27A2 CTTNBP2 PARD3B HEXB LHX5 UBE2T PLAAT2 EFNA3 DSG3 C20orf204

Column: 41419_2023_5788_MOESM3_ESM.txt--Unnamed_189
Caption: on five independent GBM expression datasets for all the human TFs [33] (Supplementary Table **S2**)  Supplementary Table S2
Genes (669): OPRD1 NOM1 POLM NRDC ZBTB7B ZIK1 NALF2 RMDN3 SEC31B LSM7 RO60 PPP1R1B NBN ZNF816 GART LIM2 ZNF133 KCNK7 KRT83 PRIM2 EFEMP1 BICRAL SLC22A8 VPS13D UPK3B UBE2T EPC1 IL4 DENND5A CDKN2A TIGAR GRHL1 ZNF93 MROH8 ASCL2 IRX2 FMO3 TSHR ARSL PPIL6 BTAF1 PBX4 ROPN1L VPS45 HAUS2 TEX38 TEAD1 IGL INTS11 FGF21 C4BPA LY6G5C DPYSL4 CA9 CSNK2A1 CMTR1 FHIP1B MED29 TOPORS HOXB1 IQCF6 PRKX TMEM168 YJU2B CENPO SV2A B3GNT3 PABPN1 CBX8 AMN1 CRAMP1 CEPT1 ATG2A PDE10A PM20D2 DMP1 TMEM11 ARRDC3 MEAK7 SRSF11 OPRL1 APOA5 CEP72 SERPINE1 TMCO2 C8orf76 TMCO6 GANC CFAP91 GNA15 MKNK2 RANBP3 BTBD9 CTTNBP2 PITX1 GLI4 OXA1L CREG1 ADRA2B PLAUR FAM163A RBM42 XRCC2 RASSF7 ZNF565 NSUN6 CCN4 SLITRK1 CETP NAGA REG3A ARHGEF18 MIXL1 FBXW11 NECTIN1 CDA MAB21L4 SHLD2 PHOX2B MED15 PARP2 TMX3 KLHL23 CDKAL1 DAG1 CD9 ESRRB ARK2C ATXN10 DUOX2 H1-7 SLC16A10 MRPS10 CCDC146 UBQLNL PLCG1 PBX2 MARK4 OAS2 PSEN1 CCDC127 PBX1 PRPSAP2 SART3 MED30 HLA-DOB C1orf52 ENTR1 VIM MS4A4A HHATL ELP3 METTL3 GPR34 ARFGEF2 CYP4F8 FAM171B IFT81 B3GALT5 PPP2R5A ATP2A2 KDM2A TMEM130 KCNK16 ZNF410 NUCB1 ZFP30 STK11 IGFALS FGFRL1 ACSS3 LALBA PAEP BEX4 SLC13A2 SIRPA MAP3K14 SERP2 MAX C1RL MMP16 HLA-DRA MDN1 NAP1L3 EXTL2 MXD1 TRMT10A BDH1 KSR1 FGFBP3 TEX44 MED24 DNAI1 ZFR ZNF646 DKK3 GTSF1L S100A6 DNHD1 INTS8 PKNOX1 TAF5 SLC47A2 ALDH2 SAMD9 PFKM IGFBP4 KANK1 NDUFA5 RDH10 CACNB1 REPS2 PJA2 IVL ZKSCAN2 AHCYL2 RCOR3 DNM3 PDLIM7 YWHAZ JCHAIN KLK10 RAD54L COX14 ITGA6 KAT8 NKAPL RPL13 CLASP2 PTPRG TCIRG1 TOMM22 TNK2 ASB8 AGL TASOR2 UBE2A MYH11 ENTPD6 NEDD9 TUBB DAPK3 ERRFI1 DUT ATXN2 ANKZF1 TOM1L2 APEX1 XPNPEP2 BSG ITGA3 WDR19 CHCHD10 MPL TADA3 CSE1L CASQ1 PDLIM4 IL15RA API5 FAM117B LILRB2 ASPG UBA7 TSR1 PRB3 IPPK KCNN2 POU2F2 MAP2K3 DLX4 TP73 SIPA1L3 RIMS2 CCND1 PRSS55 TMCC1 KRT222 PAIP2B LY9 FGFR4 TH SDE2 ARHGEF16 ALG2 JMJD4 UBXN7 GRP PYY PRAP1 MAML3 PAOX USP7 GPR78 UNC13D ELK4 PIWIL1 ASH1L ITGB4 P2RX1 PACS1 PCOLCE KIAA0232 RAB40A TSPAN4 THOC2 UNC13C TM4SF4 LYN DTNA CALHM1 ADAMTS10 FUS ZNF112 MED21 BSN ECHDC2 PARP10 LILRA1 INS PLAT ZNF711 CBL MAPK1IP1L ACVR2B VWA5B2 POFUT2 SNX9 PLXNB2 GZMM RPL17 GPX1 HSPB9 VARS1 ZSCAN26 RPGRIP1L PCDHAC1 ZNF397 DLEC1 DAB2 DOLK CCL23 LPAR3 RAB26 ZNF37A STC2 SSTR4 KHDRBS1 GLMN ZNF469 FOXH1 TBC1D10B FAM114A1 SLC34A3 UBXN1 SPIN3 AGRP TFEC SPDEF SOX11 ZNF337 DPH2 KHNYN FBXW5 LIME1 SLC10A7 LCP1 RIN1 CBY2 TTI1 C2orf69 ZNF84 DOK6 ZNF785 ADAMTS13 TMEM175 NUBP1 OGDH OLFML2B PUS7L TRIM45 LCT ESR1 C21orf58 HDAC4 SNRPF SLC6A5 TUT4 NOC4L ARSJ GDF10 PLCH2 GLP1R SALL4 LCOR TTC28 C1QB TNFSF11 GLDN TOB2 ZNF483 DOP1A MIA3 CPSF4 PSRC1 FRMD3 RHOG GPX5 CEP44 MBD4 LEP ZNF821 SYT17 ALPG SERPINB6 SLC43A3 GOLM1 CTSC UPF1 SCRT1 SAXO4 KMT2E ZC3H18 VAMP8 MAPK13 IL6 SMG8 ZNF217 PHF1 FKBP5 OPRPN TBC1D5 OBSCN ZNF202 LIMD1 KAT6A PSPC1 IGLON5 LANCL1 ATAD1 ZNF446 ZNRF4 TSPAN2 TTC36 DNAJC2 HSDL1 CIMIP4 FGF18 NOXO1 GSTK1 GIPR GATAD1 GSTM5 MCF2 RAP1GAP SHISA4 PRR16 RBM26 KCNQ2 MED1 RHBG HNF4A TRPV2 ZNF684 DNTTIP2 AFDN PFKFB4 CCNT2 CNNM1 GPR82 RTN4RL1 ARHGAP30 CLN6 OR7C2 HMGXB4 CXCR6 SLC25A30 PUF60 LSAMP CTNNBL1 MC3R SLCO3A1 POLR3GL ZSCAN16 TIMM21 ZNF142 MANBA COPS9 MDP1 IL10RB HOXB5 SPR MIMS1 STXBP4 KIAA1755 ZDHHC22 NRAP HMMR ISLR2 MESP2 SIRT1 ZDHHC13 NKAPD1 RAB5B KRT74 LTA KDM6A TWSG1 TAF1L CEP170B PRR3 C11orf42 COMMD7 ANXA11 FZD6 CYTL1 GGNBP2 UBA3 LIF PPP5C NKTR DPP8 NTRK1 GNB1L PRDX3 HLTF NPBWR1 WDCP SMARCA4 C1orf35 CCT8L2 ZNF680 GTPBP4 FOXE1 POLR1B QTRT1 KAT6B AMOTL2 MYF5 TAF2 CTHRC1 SMCHD1 H3-4 HCN4 SNAPC1 SYVN1 PTCH1 P2RX6 PTPN12 TP63 CTRL TNPO2 POGZ IER5 BHMT DNAH3 SHC2 PMPCB PADI4 NHLH2 KLK5 SLC16A1 ZNF250 GOLGA4 ERC2 CDV3 NKX2-8 B3GNT5 SNRPB MVP VENTX TARS1 IL18 COPZ2 GPX7 GUCA1B VAT1L WDR90 REXO4 CERS6 RASL12 ATP2A1 PLD3 SRSF1 CLSTN2 SMIM3 GMEB1 ICAM4 NCOR2 RHAG DEFB121 CEP76 FTCD GJD3 SPACA3 PATZ1 SPMAP2 ZSWIM8 RNF123 TBL1Y SIRPG FBXO46 MZF1 AXL NECAB2 HOXB8 SH3YL1 NFATC1 TPSG1 KLK11 GRM5 CDSN GIN1 MCM3 ZNF556 NAB1 CACNA1A LARP4 NOX1 VEZF1 EXOC3L4 SP100 CYP17A1 TCEAL1 HELZ2 ATRN CENPE INHBB NR3C1 SATB1 TMEM186 CXorf38 ARL4C WNT1 HEXIM2 PARP11 PLXNA3 CHRNB2 CDC14B GARIN4 CDC42BPG KAT7 DBF4 SMAD2 SSRP1 NUP153 IFT22 SLC10A2 ZNF358 MUC5AC MORC3 SOX4 KRT6B OIP5 SNTA1 GSTA4 ACTN1 TULP4 PCK2 GPR52 SULT2A1 RSF1 MFN2 ZBTB32 AGBL4 JAK3 SHC1 WNT10B EDAR

Column: 41419_2023_5788_MOESM3_ESM.txt--Unnamed_190
Caption: on five independent GBM expression datasets for all the human TFs [33] (Supplementary Table **S2**)  Supplementary Table S2
Genes (662): KCNE2 NCAM1 PCDHGA3 FOLR1 GABPB2 MRPL46 MFSD8 SEC24D LRP4 RARA FKBP11 P2RX4 KAZALD1 LAD1 PTCH1 PTPRN2 SMC1A OR2J3 ANKRD13B RAB6A KLF2 TSLIG3A NTRK3 EFNB1 VPS18 SF3B1 GUCY2D ZNF559 PPP6R3 NOC4L S100A11 TMEM151B HDGFL3 EML3 BCAM INHBE LMBR1L RBM34 SERPINA4 SP4 CACHD1 VBP1 CBL ZNF572 TTI2 CPNE1 ADH1B CD46 RNF144A MYL7 VPS37A MAP2K1 GBP1 PHACTR3 NEURL1 VCPKMT FKBP4 PITX3 NRF1 OGDH TGIF1 DECR1 HNRNPA0 RUNX1 BSND PUM1 SOX14 PROX1 SLC2A10 SPX APPL2 LAMTOR5 ZSWIM8 OR10A4 C7orf25 GRB14 AICDA MMP15 SLC5A5 FGF19 WNT8B ZNF805 ADK ZCCHC14 DR1 SP3 INHBA ARHGDIA PSD4 NOXRED1 SMAD5 RNF207 TGM6 KDM3B C2 DNAJC8 OR3A2 CSH1 GUCY1B1 TRIM11 UQCRC1 PHF13 TACR3 PPWD1 ARPP21 KLHDC2 MMP1 ZKSCAN5 E2F5 NXN ZMYM2 SOX3 MAST2 ZNF232 RHAG BRWD1 SDHAF2 RAB3B ECT2 CYP2A6 HCN4 OR10W1 NRAP PRSS1 IL17F PFAS TAFA5 HNRNPH3 SARM1 SULT4A1 SSX5 HCFC1R1 MEIOB MB21D2 QPRT MEIS3 MAGEA4 TULP2 KCNAB2 ACADM SULT2B1 IL6 SV2A ARHGEF18 CARD14 MYF6 EXT2 PTGIR NDUFS4 MAT2B CGGBP1 PRKCSH RSU1 SAMD10 SHOX TWF1 BCR TBCE PUS7L TANC2 NOTCH2 RETREG2 CHSY1 GSDMB KLK13 FAM181A SMNDC1 SLC39A4 SASH3 RICTOR TP53I13 MCM8 BRD2 TMBIM4 STEAP3 ZNF486 TRIM26 DNPEP ZNF684 EPHA1 CRYAA AMELX PPP2R5C SLC4A3 NUFIP2 TMCC2 THEMIS2 NRCAM PRRX2 KIFBP CEBPE GAST OR1L1 HSF2 DHX33 DSTYK HOXD3 GHDC TNFRSF12A TDRD3 SERPINB8 SOX12 POU6F1 ADGRG3 CEP78 SH3BP5 CHPF2 SFXN5 GPR19 PTK2 TTR CCDC91 CLPP SLC12A5 GMNN TAOK3 COX6B2 FAM47B ZNF671 MAP3K20 KLK1 NEU2 NR3C2 PIK3R1 F12 TRPM5 GDF3 KDM6B P2RX2 ASL FASTKD2 EML5 RORC COMTD1 ZNF74 CREBZF ISG20L2 NMI FOXA2 INTS5 FUT2 ECE1 CEACAM19 GSTP1 ADRA1A TVP23B YJU2 TTC3 SBK1 TNFSF8 LSR ZNF771 ZDHHC20 BTG1 EMILIN1 PGM5 GRM4 F11R ART1 FMO5 ZNF140 TOP3B MED13 SLC14A2 MYH14 PHF1 SHMT2 HOXA11 MMUT MUC6 NIBAN1 MRPS27 C2orf68 FERD3L PLAU MAPK8IP3 PLD2 PTCD2 ZNF524 BMP3 OBP2A HMG20A UMOD ADM2 BBC3 EPHB3 ZFTRAF1 TOX3 DENND2B SYK POLR3B CD99 BMP15 TMEM33 LCT BTN3A3 AGER CNTNAP1 ETV3 LZIC ZNF37A RBM4B MAP3K7 CNNM1 ORAI2 IDI1 CKS2 SMARCA4 USP30 HTATSF1 ATP13A1 TNKS2 LIMK1 SPATA31G1 SMCO4 CEP57 PON1 FGF9 HLA-DQB2 OR10H2 PPIP5K2 UBAC1 COA5 PAPLN PLA2G4F DPY19L4 CTTNBP2 EDA2R PGRMC2 TM9SF1 CXCL13 ID1 TXNDC15 EDRF1 PAX5 ASPA FAM181B CNIH4 RFT1 PDSS1 SAMHD1 ACSL3 ADAM29 SCAF11 KISS1 RCHY1 AXIN1 TGFB1 IRAK2 AGPS CCDC60 SLC30A5 TCEAL9 PHYHIPL ZNF749 POLE FOLR3 FASTK ISG20 SH3GL2 IL37 OR5P2 HSD3B1 ZAP70 ABHD17C NCKAP1 FBXL7 VPS52 METTL2A KAT2A CAMSAP1 PAXBP1 LY6D FOXN1 UTP6 NUP133 NET1 TMPRSS15 G6PC1 ARSF MAPK8IP2 H1-10 LYPD3 DND1 PRLR LRTM1 CHRNA4 ZFP14 PIGQ SDF2 SLC6A13 PEG3 ZNF213 LCLAT1 NFAM1 RBM47 SPRR1A DNASE1L3 PATZ1 RAP1A ERF SGCA ZBTB11 ZFAND6 NECTIN1 ZZZ3 ARHGAP12 ZMYM3 SLC25A27 CYP11B1 H1-1 B3GNT3 EPHB4 P2RY2 LTK HBZ YJU2B TEDC1 MPZ C6orf58 PPP2R1A CHAD DNAH1 TMEM190 RBL2 BIRC3 NFXL1 DAOA CEMIP2 PCDHA10 REXO1 CUL3 CTNND1 CCNY URB2 OPRM1 CDX1 ZNF93 FGFR4 SPINK4 HES2 INSL3 PSG7 BAX ZNF529 ZNF221 VARS1 SOX8 TIA1 TMEM145 GDI2 GLO1 TCERG1 VMA12 THUMPD2 NXPE1 MAML1 FSCN2 GUCA2A C2orf69 GALNT13 ATAD2 NPBWR2 ZNF202 HNRNPL CRY2 GCNT3 GNA13 ADRB3 ECH1 KRT38 CYTIP NLN GNRH2 NR1I2 PCDHGA10 CAVIN1 RANBP3 RAB5C PTPRU DUS2 TUT4 LGI2 GNG8 ADGRB3 PAEP VAV1 COL11A2 BCL9L MXD4 NANS RSPO4 PARP10 TMEM128 RASEF PPP1R12C DUSP21 LILRA2 SEMA4D TPSAB1 CASP8 ZMYND15 GMPR2 KHNYN PBRM1 NCF2 GDF15 CBLN2 DHX57 LMTK3 UTRN RHOXF1 SURF6 AKIRIN2 ARL5B KRT9 TAGLN2 DRC4 PTEN TRPS1 CDH15 PTH2R MSH6 KLHDC4 ZNF785 SNX20 RALGDS LYVE1 PSME2 TNN MEF2B RPAIN FAM76B ZNF721 MESP1 HAUS4 ZNF875 DYRK3 ZBED3 KLHL28 SIRT2 IL13RA2 VPS54 PRMT7 THAP12 GORASP2 GPR15LG PTH1R TOMM7 NECTIN2 DPYS TTC33 ZBTB2 PDAP1 RPL18 SLC2A11 FKBP8 SWAP70 SLC2A4RG CTPS2 ABTB3 XRCC2 KBTBD7 ZNF654 CABP2 ACRV1 HTR3B RBM15B FIRRM STK38L ZSCAN2 PKNOX1 RGR SLC25A11 ZNF428 GPX3 GOLM1 VNN1 SPAST MPDU1 TRIM10 PLIN4 FSTL3 FGF21 PUSL1 ZNF326 GRIA2 RHD ATF7IP2 C6orf136 SLC11A1 TAF5 OAZ2 AIP USP39 TMEM248 TOPBP1 FHIP2A LYPD4 UBXN6 BCL2L14 CDH12 ASPG POU3F2 UBA2 TBC1D13 PTPN14 CST1 PRPF6 GPR65 HAUS3 DBI MEPCE ATP1B3 ZBTB17 MCM4 GNGT2 KRT86 DAB2 GARIN4 SMYD3 RDH16 CYP7B1 VPS45 ZNRF4 EVL CBFA2T2 CEP44 FAM174C ZUP1 ZNF92 OPA3 TBL1XR1 DYRK1A SLC45A2 GNB1 YAP1 MGAT4B CSF2RB PCDH9 ZNF138 ATAD3A FBXW4 MAP2 MTFR1 CSTA RNF123 VAV2 CAND1 TUBB2B CALR SERTAD3 TPSD1 ANKS1B KCTD5 ZNF562 SETD1B INPP5D CLVS1 FASTKD1 HSD3B2 ADAT3
